Source: Rummagene, which extracts columns of genes from supplementary tables. Genes are given as human symbols even where the study used another organism, and not in the table's order.

Genes (19): SLC39A14, HMOX1, TF, TFRC, CISD2, SLC40A1, HSPB1, LTF, PROM2, CP, NCOA4, CISD1, FTL, IREB2, NFS1, SLC25A28, PCBP1, FTH1, FTMT
Column: fcell-08-590226.nxml--Gene
Caption: ferroptosis and then focus on a discussion of regulators of iron metabolism in ferroptosis (**Table 1**)  Main proteins modulating iron metabolism in ferroptosisCISD1CISD2CPFTH1FTLFTMTHMOX1HSPB1IREB2LTFNCOA4NFS1PCBP1PROM2SLC25A28SLC39A14SLC40A1TFTFRC

Paper: PMC7575751
